Paper: PMC5860864
Source: Rummagene, which extracts columns of genes from supplementary tables. Genes are given as human symbols even where the study used another organism, and not in the table's order.

Column: elife-32143-supp10.xlsx-Sheet1-Unnamed_1
Caption: cell samples from UTUC patients (64%, 95% CI, 51% to 76%; Table 2 and **Supplementary file 10**)  Mutations detected in urinary cell DNA from UTUC patients by the 10-gene multiplex assay
Genes (9): CDKN2A, ERBB2, FGFR3, HRAS, PIK3CA, KRAS, VHL, TP53, KMT2A

Column: elife-32143-supp4.xlsx-Sheet1-Supplementary_File_4_Primers_used_to_detect_mutations_in_the_10-gene_multiplex_panel_and_TERT
Caption: that allowed us to detect mutations in as few as 0.03% of urinary cells (**Supplementary file 4**)  Primers used to detect mutations in the 10-gene multiplex panel and TERT
Genes (12): FGFR3, KMT2A, PLEKHS1, TP53, KRAS, HRAS, VHL, PIK3CA, MET, CDKN2A, ERBB2, TERT

Column: elife-32143-supp14.xlsx-Sheet1-Unnamed_1; elife-32143-supp5.xlsx-Sheet1-Unnamed_3; elife-32143-supp3.xlsx-Sheet1-Unnamed_2
Caption: The distribution of mutant genes in primary tumors (**Supplementary file 14**)  Mutations detected in primary tumor DNA from UTUC patients by the 10-gene multiplex assay
Genes (8): PIK3CA, TP53, KRAS, CDKN2A, VHL, FGFR3, ERBB2, HRAS

Column: elife-32143-supp17.xlsx-Sheet1-Unnamed_3
Caption: BC during the study interval (95% CI, 45% to 60%; Supplementary file 16 and **Supplementary file 17**)  Mutations detected by the 10-gene Multiplex Assay on urine samples from the BC Surveillance cohort
Genes (7): FGFR3, ERBB2, PIK3CA, TP53, KRAS, CDKN2A, HRAS
